Paper: PMC13755125
Gene lists read by software from the paper's tables and supplementary files (Rummagene). Names were converted to human gene symbols, whatever the organism studied; row order is not kept.

Column: 18_2026_6387_MOESM1_ESM.docx-0-RT-qPCR_primers
Genes (13): SPATA18, ITPR1, DNAJC3, HSPA1A, ATP6V1F, COX6B1, DNAJB11, FOS, NDUFB4, PPIB, COX6B2, NDUFB6, BCL2L11
